Paper: PMC8204050 (part 2 of 2)
Gene lists read by software from the paper's tables and supplementary files (Rummagene). Names were converted to human gene symbols, whatever the organism studied; row order is not kept.

Column: Table_2.csv--converted_alias
Caption: in Mtb infection (log2(fold-change) > 1; adjusted p-value < 0.05) ( Figure 3A and **Supplemental Table 2**)  Differentially expressed mRNAs from total RNA sequencing. See attached Supplemental_Table_2_DEmiRs.csv file file  Click here for additional data file
Genes (676): A2M, ABCD1, ABHD16A, ABHD2, ABHD6, ABTB2, ABTB3, ACAA1, ACO2, ACOD1, ACOT1, ACOT13, ACSM5, ACTR6, ADAM12, ADAT1, ADCK2, ADNP, ADO, AGO1, AGTPBP1, AGTRAP, AHNAK2, AIMP1, AKR1B1, AKT1, ALDH1A1, ALDH3B1, ALG14, ANKRD1, ANP32E, AOAH, AP1G2, AP1S2, AP1S3, APEH, APEX1, APLP2, APOC1, APOC2, ARAP1, ARHGAP11B, ARHGAP17, ARHGAP18, ARHGAP22, ARHGAP45, ARID5A, ARL6IP4, ARL8A, ARMC10, ARMCX5, ARPC4, ARPIN, ARRB1, ASB13, ATP2A2, ATP5F1E, ATP5MC1, ATP5MC3, ATP6AP2, ATP6V0A2, ATP6V0B, ATP6V1F, BACE1, BAIAP2, BANP, BCLAF1, BDP1, BET1L, BLCAP, BLOC1S1, BMP2K, BOLA1, BTBD10, BTK, C11orf65, C11orf96, C1orf162, C1orf54, C5, C5AR1, C6orf89, CA2, CABP4, CALR, CAMK1, CAPG, CAPN1, CAPN11, CASZ1, CAT, CAV1, CCL20, CCL3L3, CCND1, CCNQ, CCR7, CCT8, CD1A, CD200R1, CD300LF, CD33, CD36, CD4, CD74, CD82, CD84, CD99L2, CDC42EP2, CDK2AP2, CDS1, CEBPA, CELF1, CFLAR, CHCHD10, CHD9, CHMP3, CHST13, CIAO2A, CIP2A, CLCF1, CLCN4, CLEC11A, CLEC7A, CLN8, CLYBL, CMPK2, CMTM4, COL6A2, COMMD9, COPZ2, COX18, CPNE1, CR1, CRAT, CREB3L2, CRIP1, CRYL1, CSF3, CST3, CTDSPL, CTNS, CTSA, CTSB, CTSD, CTSH, CTSZ, CXCL2, CXCL8, CXCR4, CXXC5, CYB561, CYTH4, DBP, DCAF8, DCSTAMP, DDO, DDX39B, DECR1, DENND2D, DENND4C, DERL1, DGKZ, DHRS11, DIP2C, DIRAS1, DNAAF1, DNAJB6, DNAJC10, DNAJC16, DNASE2, DNM2, DOC2B, DOCK1, DOCK3, DOCK7, DPY19L3, DPYD, DRC8, DSG2, DUSP18, DUSP23, DUSP3, DYRK2, DZIP1L, ECHS1, EFNB1, EFR3B, ELMO2, ELOVL7, EMC1, EMC10, ENO2, EPB41L2, EPS8, EREG, ERI2, ESD, ETNK2, EVL, EXOC4, EXOC6, EXOSC7, FAM107B, FAM13A, FAM20C, FAM32A, FAR1, FBXL5, FCGR1A, FEZ2, FGD6, FGFR1, FGL2, FIG4, FLRT2, FN1, FNDC10, FOSB, FOXM1, FRAT2, FRMD4A, FUCA2, FYRD1, FZD5, GABPB1, GABRA4, GALM, GALNT7, GAS7, GATM, GCA, GCHFR, GCNT1, GFOD1, GGCT, GK, GLIPR1, GLUL, GNA11, GNB4, GPAA1, GPAT2, GPNMB, GPRC5A, GSN, GTF2H1, GUCY1A1, GUSB, GZMB, HACD3, HAVCR2, HCST, HDAC2, HDAC6, HEATR3, HELZ, HEMK1, HERC5, HES4, HEXB, HIBADH, HK3, HLA-DMB, HLA-DOA, HLA-DPA1, HLA-DPB1, HLA-DRA, HMGN1, HMGXB3, HMOX2, HPGD, HRAS, HS2ST1, HSF1, HSPA4L, HSPB1, IDH1, IER5L, IFI44L, IFIT2, IGF2R, IGSF6, IL12B, IL17RA, IL1A, IL1B, IL23A, IL4R, ILF3, INCENP, IP6K2, IRAK2, IRF2BPL, ISG20, ITGA11, ITGAX, ITGB1, ITGB8, ITSN2, JHY, JUP, KCNAB2, KCNE1, KCNE3, KCNJ5, KCNK6, KCNMA1, KCTD12, KEL, KMO, LAMTOR4, LAPTM5, LGALS3, LHPP, LIMS3, LIMS4, LIN54, LMO2, LMO7, LONRF3, LOXL3, LPCAT2, LPXN, LRRC4, LTA4H, LY96, MACF1, MADD, MAN1B1, MAN2B1, MAP2K4, MAP3K8, MAP4K3, MAP4K5, MAP6D1, MAPK14, MAPKAPK3, MARCHF2, MAST4, MBNL3, MBP, MCM2, MCOLN1, MCRIP2, MCTP2, MDH1, ME1, MEF2A, MET, METTL22, MFSD1, MGA, MGAT3, MGRN1, MGST2, MICAL1, MICAL2, MICALL2, MIEF2, MIPEP, MKNK1, MLYCD, MN1, MNDA, MOB1B, MORF4L1, MOSPD2, MPC2, MR1, MRC2, MRFAP1, MRS2, MS4A6A, MSR1, MTHFSD, MTRR, MTX1, MXD3, MXD4, MYL11, MYL6, MYO1F, MYO1G, MYOZ1, NAA40, NAGA, NAGLU, NAGPA, NAIP, NCEH1, NDUFAF6, NDUFB2, NDUFB7, NDUFS4, NDUFS7, NECAB3, NEK6, NEURL3, NF2, NFKBIA, NFKBIZ, NHLRC1, NIPA1, NIPAL2, NIPAL4, NIPSNAP3A, NKIRAS2, NLN, NLRP2, NOL6, NPC2, NR1H3, NR4A2, NRP1, NRROS, NSD1, NSMCE2, NT5E, NT5M, NTN1, NUDT7, NUMA1, NUMBL, NXPE3, OCRL, OGG1, ORAI3, OSBPL1A, OTULINL, OXR1, P2RX5, P2RY1, P2RY11, P2RY13, PAN2, PARL, PCBD1, PCCB, PCYOX1L, PDCD6IP, PDE3B, PDE4B, PDGFC, PDK2, PDXK, PFKFB2, PFKFB3, PGAP1, PGM2, PGPEP1, PHACTR2, PHB1, PHYH, PI4KA, PIK3AP1, PIP4P2, PIP5K1B, PKNOX1, PLA2G4A, PLA2G7, PLAAT3, PLCB2, PLCG2, PLEKHA2, PLEKHG4, PLEKHO2, PLOD1, PLXDC2, PLXND1, PNPLA6, POLD2, PPARA, PPM1M, PPP1R37, PRADC1, PRCP, PREPL, PRR5, PRRC2A, PSMA4, PTCRA, PTGES, PTGS2, PTPMT1, PTPN3, PTPRO, PUF60, PXN, PYCARD, QKI, RAB1A, RAB42, RAB5IF, RAD17, RALGDS, RAP1B, RASSF4, RBCK1, RBM44, REEP3, RELA, RELT, RENBP, REX1BD, RFC4, RFNG, RGS1, RHCG, RHOBTB3, RIC8A, RIMBP3, RMDN3, RNH1, RPL23A, RPL3, RPLP2, RPTOR, RSAD2, RTN1, SAMHD1, SCARB2, SCRIB, SCRN3, SDHAF4, SDHB, SDHD, SECISBP2, SERF2, SETD3, SETD7, SGK1, SGSH, SH2B2, SHTN1, SIGLEC7, SIL1, SIRT7, SKAP2, SKIC8, SLC12A5, SLC25A10, SLC26A11, SLC29A3, SLC30A1, SLC35F6, SLC37A2, SLC38A5, SLC43A2, SLC46A2, SLC46A3, SLC49A3, SLC66A3, SLC7A7, SLC8A1, SLC9A7, SLFN12, SMIM14, SMURF1, SNAI3, SNX1, SNX2, SNX30, SORT1, SPARC, SPG21, SPN, SRD5A3, SRGAP2, SRSF2, SSR3, STAB1, STAT6, STING1, STK26, STK4, STRBP, SUCNR1, SULT1A3, SUMF1, SUMO3, SUPT5H, SYNJ2BP, TAX1BP3, TBC1D1, TBC1D4, TBCE, TBXAS1, TCF7, TDRD6, TEKTIP1, TFEC, TGFBI, THAP12, THEM6, THEMIS, TIGAR, TIPE2, TLN2, TLR3, TM4SF1, TMEM117, TMEM161A, TMEM176B, TMEM236, TMEM266, TMEM37, TMEM41B, TMEM42, TMEM91, TMT1A, TNF, TNFAIP6, TNFRSF1A, TNFRSF4, TNFSF15, TNFSF9, TP53I11, TPCN1, TPST2, TRIM69, TRMT10B, TRMT2A, TRNT1, TSPAN3, TSPAN32, TTC8, TTLL3, TTYH3, TWF2, TXNL4A, TXNRD1, TXNRD3, UBASH3B, UBE2E1, UBE2L6, UBL5, UBTD1, UBXN6, UNC5A, UQCR11, UQCRC1, USP20, USP40, UTRN, VASH1, VCL, VGLL4, VPS50, VRK3, VSIR, VSTM2L, VWA5A, WDR46, WFS1, WIPI2, ZBED8L, ZBTB21, ZBTB38, ZDHHC24, ZEB1, ZFPL1, ZGLP1, ZHX2, ZNF134, ZNF185, ZNF24, ZNF346, ZNF461, ZNF471, ZNF589, ZNF616, ZNF677, ZNG1C, ZNRF1, ZYX

Column: Table_2.csv--name
Genes (683): A2M, ABCD1, ABHD16A, ABHD2, ABHD6, ABTB2, ABTB3, ACAA1, ACO2, ACOD1, ACOT1, ACOT13, ACSM5, ACTR6, ADAM12, ADAT1, ADCK2, ADNP, ADO, AGO1, AGTPBP1, AGTRAP, AHNAK2, AIMP1, AKR1B1, AKT1, ALDH1A1, ALDH3B1, ALG14, ANKRD1, ANP32E, AOAH, AP1G2, AP1S2, AP1S3, APEH, APEX1, APLP2, APOC1, APOC2, ARAP1, ARHGAP11B, ARHGAP17, ARHGAP18, ARHGAP22, ARHGAP45, ARID5A, ARL6IP4, ARL8A, ARMC10, ARMCX5, ARPC4, ARPIN, ARRB1, ASB13, ATP2A2, ATP5F1E, ATP5MC1, ATP5MC3, ATP6AP2, ATP6V0A2, ATP6V0B, ATP6V1F, BACE1, BAIAP2, BANP, BCLAF1, BDP1, BET1L, BLCAP, BLOC1S1, BMP2K, BOLA1, BTBD10, BTK, C11orf65, C11orf96, C1orf162, C1orf54, C5, C5AR1, C6orf89, CA2, CABP4, CALR, CAMK1, CAPG, CAPN1, CAPN11, CASZ1, CAT, CAV1, CCL20, CCL3L3, CCND1, CCNQ, CCR7, CCT8, CD1A, CD200R1, CD300LF, CD33, CD36, CD4, CD74, CD82, CD84, CD99L2, CDC42EP2, CDK2AP2, CDS1, CEBPA, CELF1, CFLAR, CHCHD10, CHD9, CHMP3, CHN2, CHST13, CIAO2A, CIP2A, CLCF1, CLCN4, CLEC11A, CLEC7A, CLN8, CLYBL, CMPK2, CMTM4, COL6A2, COMMD9, COPZ2, COX18, CPNE1, CR1, CRAT, CREB3L2, CRIP1, CRYL1, CSF3, CST3, CTDSPL, CTNS, CTSA, CTSB, CTSD, CTSH, CTSZ, CXCL2, CXCL8, CXCR4, CXXC5, CYB561, CYTH4, DBP, DCAF8, DCSTAMP, DDO, DDX39B, DECR1, DENND2D, DENND4C, DERL1, DGKZ, DHRS11, DIP2C, DIRAS1, DNAAF1, DNAJB6, DNAJC10, DNAJC16, DNASE2, DNM2, DOC2B, DOCK1, DOCK3, DOCK7, DPY19L3, DPYD, DRC8, DSG2, DUSP18, DUSP23, DUSP3, DYRK2, DZIP1L, ECHS1, EFNB1, EFR3B, ELMO2, ELOVL7, EMC1, EMC10, ENO2, EPB41L2, EPS8, EREG, ERI2, ESD, ETNK2, EVL, EXOC4, EXOC6, EXOSC7, FAM107B, FAM13A, FAM20C, FAM32A, FAR1, FBXL5, FCGR1A, FEZ2, FGD6, FGFR1, FGL2, FIG4, FLRT2, FN1, FNDC10, FOSB, FOXM1, FRAT2, FRMD4A, FUCA2, FYRD1, FZD5, GABPB1, GABRA4, GALM, GALNT7, GAS7, GATM, GCA, GCHFR, GCNT1, GFOD1, GGCT, GK, GLIPR1, GLUL, GNA11, GNB4, GPAA1, GPAT2, GPNMB, GPRC5A, GSN, GTF2H1, GUCY1A1, GUSB, GZMB, HACD3, HAVCR2, HCST, HDAC2, HDAC6, HEATR3, HELZ, HEMK1, HERC5, HES4, HEXB, HIBADH, HK3, HLA-DMB, HLA-DOA, HLA-DPA1, HLA-DPB1, HLA-DRA, HMGN1, HMGXB3, HMOX2, HPGD, HRAS, HS2ST1, HSF1, HSPA4L, HSPB1, IDH1, IER5L, IFI44L, IFIT2, IGF2R, IGSF6, IL12B, IL17RA, IL1A, IL1B, IL23A, IL4R, ILF3, INCENP, IP6K2, IRAK2, IRF2BPL, ISG20, ITGA11, ITGAX, ITGB1, ITGB8, ITSN2, JHY, JUP, KCNAB2, KCNE1, KCNE3, KCNJ5, KCNK6, KCNMA1, KCTD12, KEL, KMO, LAMTOR4, LAPTM5, LGALS3, LHPP, LIMS3, LIMS4, LIN54, LMO2, LMO7, LONRF3, LOXL3, LPCAT2, LPXN, LRRC4, LTA4H, LY96, MACF1, MADD, MAN1B1, MAN2B1, MAP2K4, MAP3K8, MAP4K3, MAP4K5, MAP6D1, MAPK14, MAPKAPK3, MARCHF2, MAST4, MBNL3, MBP, MCM2, MCOLN1, MCRIP2, MCTP2, MDH1, ME1, MEF2A, MET, METTL22, MFSD1, MGA, MGAT3, MGRN1, MGST2, MICAL1, MICAL2, MICALL2, MIEF2, MIPEP, MKNK1, MLYCD, MN1, MNDA, MOB1B, MORF4L1, MOSPD2, MPC2, MR1, MRC2, MRFAP1, MRS2, MS4A6A, MSR1, MT-ATP8, MT-ND1, MT-ND2, MT-ND4L, MT-ND5, MTHFSD, MTRR, MTX1, MXD3, MXD4, MYL11, MYL6, MYO1F, MYO1G, MYOZ1, NAA40, NAGA, NAGLU, NAGPA, NAIP, NCEH1, NDUFAF6, NDUFB2, NDUFB7, NDUFS4, NDUFS7, NECAB3, NEK6, NEURL3, NF2, NFKBIA, NFKBIZ, NHLRC1, NIPA1, NIPAL2, NIPAL4, NIPSNAP3A, NKIRAS2, NLN, NLRP2, NOL6, NPC2, NR1H3, NR4A2, NRP1, NRROS, NSD1, NSMCE2, NT5E, NT5M, NTN1, NUDT7, NUMA1, NUMBL, NXPE3, OCRL, OGG1, ORAI3, OSBPL1A, OTULINL, OXR1, P2RX5, P2RY1, P2RY11, P2RY13, PAN2, PARL, PCBD1, PCCB, PCYOX1L, PDCD6IP, PDE3B, PDE4B, PDGFC, PDK2, PDPK1, PDXK, PFKFB2, PFKFB3, PGAP1, PGM2, PGPEP1, PHACTR2, PHB1, PHYH, PI4KA, PIK3AP1, PIP4P2, PIP5K1B, PKNOX1, PLA2G4A, PLA2G7, PLAAT3, PLCB2, PLCG2, PLEKHA2, PLEKHG4, PLEKHO2, PLOD1, PLXDC2, PLXND1, PNPLA6, POLD2, PPARA, PPM1M, PPP1R37, PRADC1, PRCP, PREPL, PRR5, PRRC2A, PSMA4, PTCRA, PTGES, PTGS2, PTPMT1, PTPN3, PTPRO, PUF60, PXN, PYCARD, QKI, RAB1A, RAB42, RAB5IF, RAD17, RALGDS, RAP1B, RASSF4, RBCK1, RBM44, REEP3, RELA, RELT, RENBP, REX1BD, RFC4, RFNG, RGS1, RHCG, RHOBTB3, RIC8A, RIMBP3, RMDN3, RNH1, RPL23A, RPL3, RPLP2, RPTOR, RSAD2, RTN1, SAMHD1, SCARB2, SCRIB, SCRN3, SDHAF4, SDHB, SDHD, SECISBP2, SERF2, SETD3, SETD7, SGK1, SGSH, SH2B2, SHTN1, SIGLEC7, SIL1, SIRT7, SKAP2, SKIC8, SLC12A5, SLC25A10, SLC26A11, SLC29A3, SLC30A1, SLC35F6, SLC37A2, SLC38A5, SLC43A2, SLC46A2, SLC46A3, SLC49A3, SLC66A3, SLC7A7, SLC8A1, SLC9A7, SLFN12, SMIM14, SMURF1, SNAI3, SNX1, SNX2, SNX30, SOD2, SORT1, SPARC, SPG21, SPN, SRD5A3, SRGAP2, SRSF2, SSR3, STAB1, STAT6, STING1, STK26, STK4, STRBP, SUCNR1, SULT1A3, SUMF1, SUMO3, SUPT5H, SYNJ2BP, TAX1BP3, TBC1D1, TBC1D4, TBCE, TBXAS1, TCF7, TDRD6, TEKTIP1, TFEC, TGFBI, THAP12, THEM6, THEMIS, TIGAR, TIPE2, TLN2, TLR3, TM4SF1, TMEM117, TMEM161A, TMEM176B, TMEM236, TMEM266, TMEM37, TMEM41B, TMEM42, TMEM91, TMT1A, TNF, TNFAIP6, TNFRSF1A, TNFRSF4, TNFSF15, TNFSF9, TP53I11, TPCN1, TPST2, TRIM69, TRMT10B, TRMT2A, TRNT1, TSPAN3, TSPAN32, TTC8, TTLL3, TTYH3, TWF2, TXNL4A, TXNRD1, TXNRD3, UBASH3B, UBE2E1, UBE2L6, UBL5, UBTD1, UBXN6, UNC5A, UQCR11, UQCRC1, USP20, USP40, UTRN, VASH1, VCL, VGLL4, VPS50, VRK3, VSIR, VSTM2L, VWA5A, WDR46, WFS1, WIPI2, ZBED8L, ZBTB21, ZBTB38, ZDHHC24, ZEB1, ZFPL1, ZGLP1, ZHX2, ZNF134, ZNF185, ZNF24, ZNF346, ZNF461, ZNF471, ZNF589, ZNF616, ZNF677, ZNRF1, ZYX
